Paper: PMC9492672 (part 29 of 35)
Gene lists read by software from the paper's tables and supplementary files (Rummagene). Names were converted to human gene symbols, whatever the organism studied; row order is not kept.

Column: 41467_2022_33140_MOESM5_ESM.xlsx-322320_3_data_set_6842449_rh6lh-NEU_PG_m4
Caption: segregation, we identified pathways that are differentially weighted in each microglia subtype using gene module**2**  Supplementary Data 2
Genes (937): ABHD17C, ACADSB, ACBD6, ACO1, ACOX1, ACTR5, AFG1L, AFG2A, AGFG1, AGO3, AGPS, AKAP3, AKAP6, AKT3, ALG13, ALG5, ALG6, ALMS1, ANAPC1, ANK3, ANKHD1, ANKIB1, ANKMY2, ANKRD10, ANKRD12, ANKRD13C, ANKRD17, ANO5, AP3B1, AP5M1, APC, APPBP2, ARB2A, ARFGEF1, ARHGAP12, ARHGEF11, ARHGEF12, ARID1A, ARID1B, ARID2, ARID4B, ARK2N, ASAH1, ASCC3, ASH1L, ASNS, ASXL1, ASXL2, ATAD1, ATAD2B, ATE1, ATF2, ATF6, ATF7IP, ATG4A, ATG4C, ATG5, ATM, ATP11B, ATP13A3, ATP9B, ATR, ATRN, ATRX, ATXN2, AUH, AUTS2, AVL9, AZI2, BACH1, BBS4, BBS5, BBX, BCAS3, BCL11A, BCLAF1, BCLAF3, BICD1, BICDL1, BIRC6, BLTP3A, BLTP3B, BMPR2, BORA, BPTF, BRAP, BRWD1, BRWD3, BTBD7, BTRC, BUD13, BZW2, C12orf42, C2CD3, C2CD5, C4orf33, C9orf85, CALU, CAMSAP2, CAPN7, CARNMT1, CCDC14, CCDC149, CCDC50, CCDC66, CCDC88A, CCDC91, CCNJ, CCP110, CD2AP, CD302, CDC42BPA, CDC42SE2, CDC73, CDIN1, CDK13, CDK17, CDK19, CENPC, CEP120, CEP135, CEP170, CEP192, CEP290, CEP350, CEP41, CEP70, CEP85L, CEP95, CEP97, CEPT1, CHCHD3, CHD1, CHD1L, CHD9, CHKA, CIP2A, CKAP5, CLASP1, CLASP2, CLCC1, CLDND1, CLEC16A, CLINT1, CLIP4, CMC1, CNOT1, CNOT2, CNOT6, CNOT6L, CNTN1, COG2, COG5, COL28A1, COMMD1, COMMD10, COP1, COPS3, COPS7B, CORO1C, COX10, COXFA4, CPEB3, CPNE3, CPSF6, CROT, CRTC3, CSPP1, CSTF3, CTPS2, CUL1, CUL5, CWC27, CYB5R4, CYP2U1, CYP7A1, CYRIB, DBF4, DCAF17, DCAF5, DCP1B, DCTN4, DCUN1D4, DDX10, DDX50, DDX6, DENND1B, DENND4A, DENND5A, DENND5B, DENND6A, DHX15, DHX35, DIAPH1, DIS3L2, DLAT, DLST, DMXL1, DMXL2, DNA2, DNAI3, DNAJB14, DNAJC6, DNM3, DOCK3, DPM1, DPP8, DPY30, DROSHA, DST, DTNA, DTWD2, DYM, DYNC2LI1, DYRK1A, DZIP1, DZIP3, E2F6, ECHDC1, ECI2, ECPAS, EDC3, EDEM3, EIF3H, EIF4G3, ELF2, ELP2, EMC2, EMSY, ENAH, ENO1, ENTPD7, EP300, EPB41L3, EPC1, EPC2, EPG5, EPM2A, EPRS1, EPS15, ERBIN, ERCC4, ERCC6, ERCC8, ERGIC1, ERMP1, ERO1A, ERP44, ETFA, ETFDH, ETNK1, EVA1C, EVI5, EXOC2, EXOC4, EXOC6, EXOC6B, EYA3, EZH2, FAF1, FAM117B, FAM135A, FAM151B, FAM169A, FAM171B, FAM91A1, FANCL, FAR1, FASLG, FASTKD1, FAXC, FBXL17, FBXL4, FBXO11, FBXO8, FBXW11, FECH, FER, FGF12, FHIP2A, FIP1L1, FKTN, FLVCR1, FNIP1, FNTA, FOXJ3, FOXO3, FRA10AC1, FRY, FRYL, FTO, G2E3, GALNT1, GATAD2B, GCFC2, GCLC, GDAP2, GIGYF2, GLB1, GLG1, GLMN, GMDS, GNAQ, GOLGA4, GPBP1L1, GPHN, GPM6B, GPR137C, GSK3B, GTF2E2, GTF2I, GXYLT1, H6PD, HADHA, HAUS6, HDGFL3, HEATR1, HEATR5A, HEATR6, HELZ, HERC1, HERC4, HFM1, HIBADH, HIRA, HMBOX1, HMG20A, HMGXB3, HNRNPC, HNRNPD, HSD17B12, HTT, HUWE1, HYCC2, IARS1, IARS2, ICA1L, ICE2, IDH3A, IFT25, IFTAP, IMMP1L, INTS10, INTS14, INTS6, INTU, IPMK, IPO11, IRAK4, ITCH, ITGB1, JAK1, JAK2, JAKMIP2, KANSL1, KAT6A, KAT6B, KATNA1, KATNAL1, KCMF1, KDM1A, KDM4C, KDM6A, KDSR, KHDC4, KIAA1328, KIF20B, KIF21A, KIF2A, KLHDC10, KLHL24, KLHL28, KLHL7, KMT2C, KMT2E, KRAS, L2HGDH, LANCL1, LARP1B, LARP4B, LCLAT1, LDAH, LEMD3, LIN52, LMBRD1, LMLN, LMNB1, LPGAT1, LPIN1, LRBA, LRCH2, LRCH3, LRP11, LRP6, LRRC40, LRRC66, LRRCC1, LSM1, LSM14A, MACO1, MADD, MAP2, MAP2K4, MAP2K5, MAP3K13, MAP3K3, MAP3K7, MAP4K3, MAP4K4, MAP4K5, MAP7, MAPDA, MAPK10, MAPK14, MAPKAP1, MARK3, MATCAP2, MBD5, MBNL2, MBTD1, MCCC1, MCCC2, MCEE, MCM8, ME3, MED13, MED13L, MED23, MFAP3L, MFF, MFSD8, MGA, MGAT4A, MICU2, MICU3, MID2, MIER1, MIPEP, MKLN1, MLLT10, MNAT1, MOB1B, MOB4, MOCS1, MON2, MORC3, MPZL1, MRE11, MRPL39, MRPS27, MRRF, MSH2, MSL2, MTA3, MTBP, MTFR1, MTHFD1, MTMR1, MTMR2, MTMR3, MTMR7, MTPAP, MXI1, MYCBP2, MYO6, MYO9A, MYSM1, MYT1L, N4BP1, NAA15, NAA25, NAA50, NAF1, NALCN, NAP1L1, NARS2, NBAS, NBEA, NCAM1, NCBP1, NCKAP1, NCOA1, NCOA2, NCOA6, NCOR1, NDUFAF2, NDUFAF5, NDUFS1, NDUFS4, NEK1, NEMF, NEMP1, NFAT5, NFE2L2, NFKBID, NFYC, NGLY1, NHLRC2, NIPBL, NKTR, NME7, NNT, NOL10, NOL4, NPC1, NPEPPS, NR2C2, NR6A1, NSMAF, NSMCE2, NUDT3, NUP133, NUP153, NUP214, NUP54, OAZ2, ODR4, OGT, OLA1, ORC2, ORC3, ORC4, ORC5, OSBPL11, OSBPL6, OSBPL9, OXNAD1, PACRGL, PAFAH1B1, PAK2, PAK3, PAN3, PANK1, PAPOLG, PBRM1, PCCB, PCGF5, PCMTD1, PCNX1, PCNX4, PDK1, PDS5A, PDZD8, PFKFB3, PGAP1, PGGT1B, PGK1, PHC1, PHF14, PHF21A, PHIP, PHLPP1, PHTF2, PIAS1, PIAS2, PICALM, PIGH, PIK3C2A, PIK3CA, PIKFYVE, PIP4K2A, PKD2, PKN2, PLEKHH1, POLD3, POLH, POLI, POLK, POLR1A, POLR3B, POP1, POT1, POU2F1, PPARGC1A, PPP2R2B, PPP3CA, PPP3CC, PPP4R1, PPP4R2, PPP6R3, PPTC7, PRDM5, PRIM2, PRKAA2, PRKAB2, PRMT3, PRPF40A, PRPSAP2, PSEN1, PSMD1, PSPC1, PTBP2, PTCD2, PUM1, PUM2, PUS10, PWWP2A, PXK, PYROXD1, R3HCC1L, RAB10, RAB1A, RAB23, RAB28, RAB2B, RABGAP1, RABGAP1L, RAC1, RAD17, RAD51B, RAD54L2, RAF1, RANBP9, RARS2, RASA2, RB1, RBM41, RBM5, RBM6, RBPJ, RC3H1, RCL1, RCOR3, RELCH, REPS1, RERE, REV1, REV3L, RFC3, RHOT1, RIC1, RICTOR, RNF13, RNF138, RNF141, RNF180, RNGTT, ROCK1, RPAP2, RPGR, RPGRIP1L, RPP30, RPRD1A, RPRD2, RSF1, RSPRY1, RTN4, RTN4IP1, RUFY2, RUFY3, SAMD12, SAMTOR, SBF2, SCAF11, SCAF4, SCAF8, SCAMP2, SCAPER, SCFD1, SCFD2, SCMH1, SEC13, SEC22A, SEC23B, SEC24A, SEC24B, SEC31A, SECISBP2L, SENP2, SENP6, SENP7, SERAC1, SETD2, SETDB2, SFMBT1, SFXN1, SGCE, SH3BGRL2, SH3GL2, SH3GL3, SH3GLB1, SHQ1, SIAH1, SIK3, SIN3A, SKIC3, SLAIN1, SLAIN2, SLC12A6, SLC17A5, SLC25A12, SLC25A26, SLC25A36, SLC25A37, SLC25A40, SLC30A7, SLC35A5, SLC35D1, SLC38A1, SLC38A9, SLC44A1, SLC49A4, SLC4A10, SLC7A8, SLF2, SMAD2, SMAD5, SMAP1, SMARCAD1, SMARCAL1, SMARCC1, SMC3, SMC4, SMC6, SNAP91, SNX1, SNX13, SOS1, SOS2, SP1, SP3, SP4, SPAG1, SPAST, SPATA7, SPG11, SPIN1, SPOP, SPPL3, SPTLC2, SRBD1, SRFBP1, SRGAP3, SRPK2, SS18, SSBP2, ST7L, ST8SIA1, STAG1, STAM, STAM2, STAU1, STAU2, STIM2, STK24, STK38, STK38L, STK4, STRBP, STRN3, STT3A, STX17, STXBP3, SUMO1, SUPT20H, SWT1, SYNJ2BP, SYT14, TAB1, TAB2, TAF2, TAF3, TANK, TAOK3, TAPT1, TASOR, TASOR2, TASP1, TATDN1, TBC1D12, TBC1D19, TBC1D30, TBC1D31, TBC1D5, TBC1D9, TBCEL, TBL1XR1, TCAIM, TCEANC2, TDRD3, TDRD7, TENT2, TENT4B, TET2, TFG, TGS1, THAP6, TIA1, TIMMDC1, TM7SF3, TMCC1, TMEM135, TMEM161B, TMEM209, TMEM67, TMEM87A, TNPO3, TNRC6A, TOGARAM1, TOP2B, TOPBP1, TOR1AIP1, TPP2, TRAK2, TRAM1, TRAPPC13, TRAPPC8, TRIM26, TRIM33, TRIM37, TRIO, TRIP12, TRPC1, TSC22D1, TSC22D2, TSEN2, TTC13, TTC21B, TTC3, TTLL5, TTLL7, TUBGCP4, TUT4, TXNDC16, UBAC2, UBAP1, UBAP2, UBE2D1, UBE2D2, UBE2E2, UBE2G1, UBE2Q2, UBE2R2, UBE2Z, UBE3C, UBE3D, UBN2, UBP1, UBQLN1, UBR1, UBR2, UBR3, UBR5, UBXN7, UCHL5, UFM1, UGGT1, UHRF2, UIMC1, UMAD1, UNC79, UNC80, UQCC1, URI1, USO1, USP31, USP34, USP37, USP38, USP47, USP48, USP54, USP9X, UVRAG, VEZF1, VMP1, VPS35L, VPS37A, VPS50, VPS52, VPS54, VPS8, VRK2, VTA1, VTI1A, VWA8, WAC, WDFY2, WDFY3, WDR11, WDR19, WDR20, WDR26, WDR33, WDR36, WDR41, WDR7, WDR70, WNK1, WNT10A, WRN, XPO4, XPO5, XPO7, XRCC4, XRN1, XRN2, XXYLT1, YAF2, YLPM1, YPEL2, YTHDF3, ZBTB40, ZBTB44, ZC2HC1A, ZCCHC4, ZCCHC7, ZCRB1, ZDHHC13, ZDHHC20, ZDHHC9, ZFAND3, ZFR, ZFYVE16, ZFYVE26, ZMYM2, ZMYM4, ZNF148, ZNF175, ZNF214, ZNF292, ZNF3, ZNF326, ZNF337, ZNF354C, ZNF37A, ZNF407, ZNF420, ZNF451, ZNF496, ZNF507, ZNF567, ZNF609, ZNF704, ZNRF2, ZSCAN25, ZYG11B

Column: 41467_2022_33140_MOESM5_ESM.xlsx-322320_3_data_set_6842449_rh6lh-NEU_PG_m5
Caption: segregation, we identified pathways that are differentially weighted in each microglia subtype using gene module**2**  Supplementary Data 2
Genes (841): AAGAB, AASDH, ABCF1, ABCG1, ABT1, ACAD8, ACBD5, ACIN1, ACOX3, ACTR6, ADAT2, ADCY7, ADD1, ADD2, ADGRB1, ADGRB2, ADPGK, ADRB1, AGO1, AGPAT5, AKAP1, ALAD, ALG14, AMMECR1L, ANAPC7, ANGEL2, ANKRD13B, ANKRD16, ANKRD52, ANP32E, AP1S1, AP2S1, AP3M1, AP4E1, APAF1, APH1A, APH1B, ARCN1, ARFRP1, ARGLU1, ARHGEF17, ARHGEF25, ARHGEF7, ARID4A, ARMC10, ARMC8, ARMCX4, ARNT, ARVCF, ATF6B, ATG14, ATG16L1, ATG4B, ATP23, ATP6V1G2, ATPAF2, B3GAT1, B4GALT7, BAG4, BAG5, BAIAP3, BBS2, BBS7, BCAP31, BCL9, BDH1, BECN1, BICRA, BIRC2, BNIP2, C1orf216, C1orf50, C5orf15, C6orf89, CAMKV, CAPN10, CAPZA1, CASKIN1, CASP7, CBR4, CBX2, CBY1, CC2D1B, CCAR2, CCDC186, CCDC28A, CCDC86, CCNC, CCNK, CCNT1, CCNT2, CDC16, CDC27, CDC37, CDK12, CDK5RAP2, CDK9, CDS2, CENPB, CENPL, CEP170B, CEP19, CEP43, CEP44, CEP57L1, CEP68, CETN3, CFAP90, CHAC2, CHD3, CHD6, CHIC1, CHM, CIBAR1, CIC, CIMAP1C, CISD2, CLPX, CLUH, CMTR1, CNNM3, CNOT12, CNOT9, CNPY3, CNPY4, COA6, COG4, COPA, COPS2, COPS4, COQ2, COQ3, COQ4, COQ8A, CORO6, COX15, CPAP, CPLX2, CPSF2, CRAMP1, CREB1, CRELD1, CRLS1, CRNKL1, CRYGA, CRYZL1, CSGALNACT2, CSNK1G2, CTBP1, CTPS1, CWF19L1, CYBC1, CYP2R1, CYSLTR1, DARS1, DAZAP1, DBN1, DBNDD2, DBNL, DCAF11, DCP1A, DCPH1, DDHD2, DDRGK1, DDX17, DDX23, DDX54, DECR1, DECR2, DEDD2, DENR, DGCR8, DHRS13, DHX16, DHX32, DIMT1, DLD, DLG4, DMWD, DNAJA2, DNAJC27, DNAJC8, DNM1L, DNMT1, DOC2A, DONSON, DPY19L4, DRAM2, DTWD1, DTX3, DUS4L, DUSP11, DYNC2I1, DYRK2, E2F1, ECM1, EEF1AKMT1, EEFSEC, EGLN2, EID2, EIF2AK2, EIF3E, EIF4B, EIF4H, EIF5, ELAC2, ELK1, ELMOD3, ELP1, EMC1, EMC10, EMC3, EMC7, EP400, ERCC6L, ERGIC2, ERI2, EWSR1, EXOC1, EXOG, EXOSC2, EXOSC3, FADS1, FAF2, FAM120A, FAM149B1, FAM161A, FAM199X, FAM20B, FAM3A, FAM50A, FAM53A, FANCF, FBH1, FBRS, FBXL5, FBXO22, FBXO28, FBXO31, FBXO7, FBXO9, FBXW2, FBXW4, FERRY3, FGFBP3, FRRS1, FRRS1L, FUS, G3BP2, GALC, GAR1, GART, GBA2, GBX1, GCC1, GCLM, GEMIN5, GFPT1, GGA3, GGCX, GINM1, GLO1, GNE, GNG10, GNL3L, GNPNAT1, GNPTAB, GNS, GOLGA3, GOLGA7B, GORASP1, GOT2, GPALPP1, GPATCH2L, GPN1, GPN2, GPRIN1, GPSM1, GRSF1, GSKIP, GSPT1, GTF2E1, GTF2H1, GTF3C1, GTF3C2, GTF3C3, GTPBP1, GTPBP2, GVQW3, HARS2, HAUS1, HDLBP, HECTD3, HEXIM1, HINT3, HIRIP3, HMGN1, HNRNPA2B1, HNRNPA3, HNRNPH3, HNRNPK, HNRNPU, HPCAL4, HPS5, HSD17B11, HUS1, IFITM10, IFNAR1, IFT43, IGF2R, IKBKG, INIP, INO80D, INPP5E, INSIG2, INTS12, INTS4, INTS7, INTS8, IPPK, IREB2, JAKMIP3, JKAMP, JMJD7, JRK, KAT7, KATNBL1, KBTBD4, KBTBD8, KCNA4, KCNJ9, KCNT1, KCTD20, KDM4A, KDM5C, KHSRP, KIAA1614, KLHL20, KMT2B, KRABD3, LACTB, LACTB2, LAMB3, LAMP1, LATS1, LCA5, LEO1, LGALS8, LIAS, LIN54, LLGL1, LRIG2, LRRC58, LSG1, LTBP3, LZTFL1, MAD1L1, MAPK11, MAPK8IP1, MAPK8IP2, MAPKAPK5, MAT2A, MAT2B, MBD1, MBD4, MBLAC2, MBTPS2, MEAF6, MED8, MEN1, MFAP1, MFSD1, MGAT4B, MIS18A, MISO1, MKKS, MLX, MLXIPL, MMAA, MNS1, MON1B, MPRIP, MRPL58, MRPS18C, MRPS22, MSANTD4, MSH6, MTERF1, MTERF4, MTFMT, MTIF2, MTO1, MTRF1, MTSS2, MTX3, MUL1, MYH10, MYNN, MYO18A, NAA30, NAA40, NABP1, NAGPA, NAPB, NAPG, NAXD, NDOR1, NDUFA10, NDUFAF7, NELFB, NFU1, NIPA2, NIPSNAP3A, NKIRAS1, NOL11, NONO, NPAT, NPR2, NPTN, NR2C1, NRAS, NRBP1, NRBP2, NRDC, NRF1, NRSN1, NSRP1, NSUN2, NUB1, NUDCD2, NUDT9, NUMA1, NUP188, NUP205, NUP42, NUP50, NXF1, OFD1, OGA, OGDHL, OGFOD1, OSBPL2, OTUD3, OTUD4, OTUD5, PANK3, PANK4, PAQR3, PARG, PARS2, PC, PCDH1, PCF11, PDIA4, PDRG1, PDXDC1, PDZD4, PEF1, PEX1, PEX13, PEX3, PGBD1, PGBD2, PHC3, PHF2, PHF5A, PIF1, PIGO, PIP4K2C, PIP4P1, PITHD1, PITRM1, PKM, PLA2G12A, PLGRKT, PLIN4, PLXNB2, PNISR, PNN, PNPLA3, PNPT1, POC5, POGK, POGLUT2, POLE, POLG2, POLR1C, POLR3F, POU3F4, PPA2, PPID, PPP2CA, PPP5C, PPWD1, PRDM10, PREB, PRKRA, PROSER1, PRP4K, PRRC2C, PRRT1, PSMD11, PSMD12, PSMG2, PSTK, PTCD3, PTTG1IP, PUS1, PUS3, RAB11B, RAB5B, RAB7A, RABGGTB, RAD51D, RAD9B, RAE1, RANBP1, RAP2B, RARS1, RASL10B, RBL2, RBM14, RBM17, RBM23, RBX1, RC3H2, RCE1, RDH14, REPIN1, RETREG3, REXO1, RFC4, RFWD3, RGL2, RGS11, RHOA, RIDA, RIIAD1, RIOK3, RLIM, RMDN1, RNASEH1, RNF10, RNF112, RNF126, RNF14, RNF149, RNF20, RNF215, RNF38, RNF40, RNF5, RNF8, RNPS1, RPA1, RPAIN, RPIA, RPL24, RPS3A, RPS6KA4, RPS6KB1, RPTOR, RRN3, RRP15, RSPH14, RSPH3, RSRP1, RTN4R, RUNDC1, RWDD3, SAFB, SAMD8, SART1, SART3, SCRN1, SDF4, SDHAF2, SDHAF3, SEC16A, SEC22B, SEC61A1, SECISBP2, SEH1L, SELENOF, SELENOT, SENP1, SERINC3, SETD1A, SETD4, SF1, SF3B3, SFPQ, SFT2D1, SH3BP5L, SHANK3, SIKE1, SIN3B, SLC15A4, SLC25A28, SLC25A38, SLC29A2, SLC35A1, SLC35B3, SLC35C1, SLC35E3, SLC35G1, SLC36A4, SLC38A12, SLC46A3, SLC4A1AP, SLC4A3, SLC68A1, SLC9D1, SLF1, SLITRK1, SLITRK5, SLX9, SMC1A, SMG1, SMG6, SMIM20, SMKR1, SMNDC1, SNAPC1, SNAPC3, SNAPC4, SNORC, SNRNP200, SNRNP48, SNRPE, SNRPG, SNX14, SNX17, SNX19, SPACA6, SPIRE1, SPTBN1, SRF, SRSF10, SRSF2, SRSF4, SSBP1, STAMBP, STARD7, STK11, STK25, STOML1, STRN4, STX16, STX1B, STX7, SUDS3, SULT4A1, SUMO2, SUN1, SUPT4H1, SUPT6H, SUPV3L1, SYCE2, SYNGAP1, SZT2, TADA1, TAF15, TAF1C, TAF1D, TARBP1, TARDBP, TAS1R2, TBC1D10B, TBC1D22A, TBC1D9B, TBCD, TBK1, TBP, TCHP, TCOF1, TEFM, TERF1, TFB2M, TFDP1, THEM6, THOC1, THRAP3, TICAM2, TIMM21, TIMM23, TMBIM6, TMED5, TMEM106C, TMEM127, TMEM168, TMEM179, TMEM18, TMEM33, TMEM59, TMEM68, TMEM74B, TMEM87B, TMEM94, TMX2, TNIP2, TOLLIP, TOX4, TP53BP1, TPM3, TRAPPC9, TRIM25, TRIM41, TRIM44, TRIM66, TRIM68, TRIT1, TRMO, TRMT61B, TRRAP, TSG101, TSLIG3B, TSPAN17, TSPAN3, TSPYL2, TTC31, TTC5, TTL, TUBE1, TUBGCP3, TWF1, TWNK, TXLNG, TXNDC11, TXNDC9, TYW2, TYW3, UBA2, UBE2G2, UBE2J2, UBE2V2, UBE4A, UBXN4, UFL1, UMPS, UPF1, UROS, USB1, USF3, USP15, UTP6, UVSSA, VDAC2, VEZT, VIRMA, VPS26B, VPS39, WDCP, WDR4, WDR6, WDR76, WDR91, WHR1, WSB1, XPC, XPO1, YEATS4, YIPF2, YIPF5, YIPF6, YWHAE, ZBTB24, ZBTB4, ZBTB49, ZC3H13, ZC3H3, ZC3H6, ZC3HAV1L, ZC3HC1, ZFP1, ZFP37, ZFP82, ZFP90, ZHX2, ZIK1, ZKSCAN3, ZMPSTE24, ZMYM6, ZNF106, ZNF112, ZNF124, ZNF14, ZNF154, ZNF160, ZNF174, ZNF180, ZNF22, ZNF227, ZNF24, ZNF25, ZNF250, ZNF256, ZNF266, ZNF268, ZNF273, ZNF282, ZNF283, ZNF304, ZNF318, ZNF324, ZNF333, ZNF347, ZNF35, ZNF384, ZNF398, ZNF410, ZNF445, ZNF45, ZNF512, ZNF527, ZNF550, ZNF555, ZNF566, ZNF571, ZNF574, ZNF583, ZNF596, ZNF621, ZNF624, ZNF653, ZNF667, ZNF670, ZNF692, ZNF699, ZNF740, ZNF75D, ZNF768, ZNF77, ZNF784, ZNF862, ZNF891, ZNHIT6, ZRANB2, ZSCAN12, ZSCAN26, ZSCAN29

Column: 41467_2022_33140_MOESM5_ESM.xlsx-322320_3_data_set_6842449_rh6lh-NEU_PG_m6
Caption: segregation, we identified pathways that are differentially weighted in each microglia subtype using gene module**2**  Supplementary Data 2
Genes (827): ABCA1, ABI3BP, ABTB3, ACAN, ACER3, ACTC1, ADAM22, ADAMTS1, ADAMTS16, ADAMTS18, ADAMTS19, ADAMTS5, ADAMTSL2, ADAMTSL3, ADARB2, ADCY2, ADGRA3, ADGRG2, ADGRG6, ADGRL2, ADM, ADRA1A, ADRA1B, AFAP1, AGBL1, AGTPBP1, AKAIN1, AKAP7, ALCAM, ALDH1A2, ALK, ALOX5, AMMECR1, ANAPC10, ANGPT2, ANGPT4, ANKFN1, ANKRD31, ANKRD44, ANKRD50, ANKRD55, ANKS1A, ANKS6, ANO1, ANO4, ANO6, ANTXR1, ANXA1, AP1S2, APBA1, APCDD1, AR, ARAP2, AREG, ARHGAP18, ARHGAP20, ARHGAP28, ARHGAP6, ARHGAP9, ARNT2, ARSJ, ARX, ASPN, ASS1, ATP2C1, ATP8B1, ATRNL1, B3GAT2, B3GLCT, B4GALT1, BACH2, BAIAP2L1, BCAM, BCL11B, BCL2L11, BLM, BMAL2, BMF, BMP2, BMP3, BMP4, BMP5, BMP6, BMP7, BPIFA2, BPIFB4, BRINP2, BTC, C12orf75, C1QTNF7, C1orf198, C1orf232, C4BPB, C5orf58, C8B, C8orf34, C9orf50, CABLES1, CACHD1, CACNA1D, CACNA2D3, CACNB2, CADM2, CALB1, CALB2, CARMIL1, CASK, CASP10, CAST, CBLN4, CC2D2A, CCDC141, CCDC33, CCN2, CCR7, CDC14A, CDH10, CDH13, CDH3, CDH7, CDH8, CDH9, CDK8, CDKL2, CEMIP, CENPP, CEP83, CFAP43, CFTR, CHDH, CHRFAM7A, CHRNA6, CHRNB3, CHST11, CHST15, CHSY3, CLCN5, CLDN1, CLVS1, CLVS2, CMSS1, CNTNAP2, COL12A1, COL19A1, COL21A1, COL24A1, COL25A1, COL26A1, COL3A1, COL5A2, COL9A1, COLEC10, CORT, CPEB2, CPNE5, CPNE8, CPS1, CRABP1, CRACD, CRADD, CRB1, CREB3L1, CREB3L2, CREB5, CRH, CRHBP, CRISPLD1, CRTAC1, CSGALNACT1, CSMD1, CSMD2, CTNNA2, CTNNAL1, CTTNBP2, CXCL14, CXCR4, CYP19A1, CYP26A1, CYP4F2, DAAM1, DAB1, DACH2, DCN, DCX, DEFB119, DENND2A, DENND2B, DEPDC1, DEUP1, DGKD, DHX58, DKK2, DLC1, DLG2, DLX1, DLX2, DLX5, DLX6, DNAJC5B, DNER, DNMBP, DOC2B, DOCK11, DOK6, DPP6, DPYSL5, DRC11L, DSCAML1, DSP, DTNBP1, DYNC2H1, DYSF, EDA, EDARADD, EEA1, EFCAB3, EFCAB5, EFHD1, EGFR, EHBP1, ELAVL2, ELFN1, ELMO1, EMB, EMILIN1, EMP2, EPHA4, EPHA5, EPHA6, EPHA7, EPHA8, ERBB4, EREG, ETS1, ETV6, EXT1, EYS, F10, F2R, F2RL1, FAH, FAM110C, FAM114A1, FAM135B, FAM13C, FAM184A, FAM222A, FAT3, FAT4, FBN3, FBXL13, FBXL7, FCRL4, FGF10, FGF13, FGF14, FGFR1, FHIT, FILIP1, FLNB, FMO1, FOXN2, FRAS1, FREM1, FREM2, FRMD4B, FRMPD1, FSTL5, GABBR2, GABRB2, GAD1, GAD2, GADL1, GALNT13, GALNT17, GALNTL6, GBP5, GCNT4, GDF10, GDPD2, GDPD5, GFPT2, GFRA1, GHR, GIPC3, GJD2, GK5, GLB1L3, GLDC, GLDN, GLI2, GLIPR1, GLIPR2, GLIS3, GLP1R, GLRA2, GNAO1, GNB4, GNG2, GOLIM4, GPC5, GPC6, GPD2, GPRC5B, GPT2, GRAP2, GRB14, GRIA1, GRIA3, GRIA4, GRIK1, GRIN2A, GRIN3A, GRIP1, GRM1, GRM5, GRM8, GRPR, GULP1, GXYLT2, HAPLN1, HCN1, HDIP1, HECTD2, HECW2, HERPUD2, HES7, HGFAC, HHATL, HJURP, HLA-DQB2, HMSD, HPGD, HPSE, HS3ST5, HTR3A, HTRA1, HUNK, HYCC1, HYDIN, IBSP, IGF1, IGF2BP2, IGSF11, IGSF3, IGSF9, IL12RB2, IL17RA, IL17RB, IL1B, IL1RAPL1, IQANK1, IQCF2, ITGA7, ITGA9, ITM2A, ITPKB, ITPR1, ITSN1, JAK3, JAM2, KAT2B, KCNIP1, KCNIP2, KCNJ2, KCNJ5, KCNK13, KCNK2, KCNMB4, KCNT2, KCTD15, KCTD16, KCTD8, KDM1B, KDR, KIAA1958, KIF13A, KIF21B, KIF26B, KIF7, KIRREL1, KIRREL3, KIT, KLF5, KLHL1, KLHL14, KLHL5, KLRG2, KMO, KRT80, L3MBTL4, LAMA3, LAMP5, LANCL3, LARGE1, LGI1, LGR4, LHFPL6, LHX6, LHX8, LIMCH1, LIN7A, LIX1, LMO3, LMO7, LNP1, LPIN2, LRIG3, LRP8, LRRC1, LRRC17, LRRC38, LRRC63, LRRC8B, LRRC8C, LSAMP, LSP1, LTBP1, LTBP2, LUM, LUZP2, LYPD6, LYPD6B, LYST, MADCAM1, MAF, MAP3K1, MAP3K5, MAP3K8, MCC, MCM10, MCTP1, MCUB, MEPE, MERTK, METAP1D, METAP2, METTL21C, METTL4, METTL8, MFHAS1, MGAT4C, MGAT5, MINAR2, MITF, MMEL1, MORN5, MPDZ, MPP7, MPPED1, MSI2, MTSS1, MUSK, MXRA5, MYBL1, MYLK3, MYO16, MYO1B, MYO3A, MYOCD, MYOD1, NANP, NAPEPLD, NCKAP5, NDNF, NDRG1, NDST4, NECAB2, NEDD4, NETO1, NFIA, NFKBIZ, NGF, NHS, NID2, NKX2-1, NMBR, NME9, NOS1, NOTCH2, NPAS3, NPR3, NPSR1, NPY, NR2E1, NR2E3, NR4A2, NRTN, NTM, NTMT2, NTN4, NTNG2, NWD2, NXPH4, NYAP2, OCA2, OGN, OLFML2B, OMD, OPHN1, OPN5, OPRD1, OPRK1, ORC6, OSTN, PAH, PALLD, PAPPA, PARD3B, PARP8, PARVA, PAWR, PBX3, PCDH15, PCDH18, PCDH19, PCDH8, PCSK5, PCSK6, PCTP, PDCD4, PDE1C, PDE4B, PDE4DIP, PDE7B, PDGFC, PDGFRL, PDLIM3, PECR, PEX5L, PGR, PHTF1, PHYHIPL, PID1, PIEZO1, PIGB, PKHD1L1, PLAAT4, PLCXD3, PLD5, PLOD2, PLPP1, PLPP4, PLPPR1, PLPPR5, PLS1, PLS3, PLSCR5, PLXNA2, PLXNC1, PML, PNLIPRP2, POLA1, POPDC3, POSTN, PPFIBP1, PPP4R4, PRDM1, PRELID2, PREX2, PRKCQ, PRKG2, PRKX, PROM1, PROS1, PROX1, PRR16, PRRG4, PRRX1, PRSS55, PRTG, PSTPIP2, PTCH2, PTCHD4, PTGER4, PTGFR, PTH2R, PTHLH, PTPN13, PTPRD, PTPRE, PTPRM, PTPRO, PXDC1, PYGO1, QKI, RAB27B, RAB31, RAB3C, RAB8B, RALGAPA2, RALYL, RAP1A, RASGRF2, RBFOX1, RBMS3, RECK, RELN, REPS2, RERG, RGL1, RGMB, RGS10, RGS12, RGS17, RGS5, RGS6, RGS8, RIN3, RLIG1, RND3, RNF144B, RNF150, RNF217, ROBO1, ROBO2, ROR1, RPN2, RPS6KA2, RRAD, RRBP1, RSPO2, RXFP1, RXFP2, SALL1, SAMD4A, SAMD5, SASH1, SAT1, SATB1, SCD5, SCML4, SCN9A, SCUBE1, SDC2, SDK1, SEC63, SEL1L3, SEMA3C, SERINC5, SETD3, SEZ6, SFR1, SGCZ, SGK1, SGMS2, SH2D4A, SH3D19, SH3RF3, SHC3, SHH, SHISA2, SHISA8, SHISAL2B, SIPA1L1, SLAMF7, SLC18B1, SLC1A1, SLC1A3, SLC1A5, SLC20A1, SLC22A3, SLC24A3, SLC24A4, SLC29A1, SLC34A2, SLC35F5, SLC38A4, SLC38A8, SLC6A1, SLC6A2, SLC7A2, SLC7A3, SLC9A3, SLC9A9, SLCO2A1, SLCO4C1, SLIT2, SLITRK2, SMARCA2, SMC2, SMCHD1, SMOC1, SMOC2, SMTN, SMYD3, SNCAIP, SNTB1, SNTG1, SNTG2, SOBP, SORBS2, SORD, SOX5, SOX6, SP8, SP9, SPACA1, SPATS1, SPATS2L, SPC24, SPOCK3, SPX, SRL, SRPK3, SRPX, SRRM4, SSH2, SST, ST18, ST3GAL1, ST3GAL6, ST6GAL2, ST6GALNAC2, ST6GALNAC3, ST8SIA2, ST8SIA4, STARD13, STK17B, STK32A, STK32B, STOM, STT3B, STXBP5, STXBP6, SULF1, SV2C, SYN2, SYNPR, SYT17, SYTL5, TAC3, TACR1, TCEA3, TCF12, TCF15, TCF3, TCF4, TCF7L1, TCP11L2, TENM1, TEX2, TEX9, TGFB3, TGFBR3, TH, THRB, THSD4, THSD7A, THSD7B, TIPE3, TLE2, TLE3, TLK1, TLN2, TMEM108, TMEM131L, TMEM132C, TMEM163, TMEM169, TMEM200C, TMEM229B, TMEM64, TMEM71, TMTC2, TMTC4, TNFRSF19, TNFRSF1B, TNIK, TNNT1, TNR, TNS1, TOGARAM2, TOX2, TOX3, TP53INP1, TPD52L1, TRAF5, TRHDE, TRIM24, TRIM55, TRIM58, TRPC3, TRPC4, TRPC5, TRPC6, TRPS1, TRPV2, TSKS, TSKU, TSPAN5, TSPAN8, TTC28, TXLNB, TXNDC5, UBASH3B, UNC13C, UNC5B, UPP1, USP25, USP6NL, VAX1, VIP, VRK1, VSTM2A, VWC2, VWDE, WASF3, WDR86, WIF1, WNT16, WWP1, XKR4, YJEFN3, ZAR1, ZBTB20, ZEB2, ZNF385D, ZNF467, ZNF536, ZNF608, ZNF641, ZNF660, ZNF804A, ZNF804B, ZPLD1, ZSWIM5

Column: 41467_2022_33140_MOESM5_ESM.xlsx-322320_3_data_set_6842449_rh6lh-NEU_PG_m7
Caption: segregation, we identified pathways that are differentially weighted in each microglia subtype using gene module**2**  Supplementary Data 2
Genes (701): AARD, ABCB10, ABCB8, ABCC5, ABCD4, ABCG8, ABHD10, ACAD9, ACBD3, ACTR1A, ADAR, ADAT1, ADCY10, ADPRM, ADPRS, AFG2B, AIMP2, AKAP8, AKT1, ALDH4A1, ALDH5A1, ALG1, ALG12, ALKBH1, ALKBH4, ALYREF, AMN, AMT, ANKRD39, ANKRD54, ANO8, ANP32A, APTX, ARFGAP1, ARHGAP1, ASB1, ATAD3A, ATF1, ATP6V1E1, ATPSCKMT, ATRIP, ATXN10, ATXN2L, B3GAT3, B4GALT4, B9D2, BARD1, BAZ2A, BCDIN3D, BCO2, BFSP1, BLTP2, BMS1, BOD1, BRAT1, BRD1, BSG, BTN2A1, BUD23, C11orf24, C14orf93, C19orf12, C19orf67, C2CD4B, C2orf69, C2orf80, C5orf22, C5orf47, C9orf72, CA6, CABP5, CABYR, CAD, CADM4, CALCOCO1, CALCOCO2, CAMTA2, CAND2, CAPN12, CARS2, CCDC117, CCDC12, CCDC154, CCDC183, CCDC28B, CCDC97, CCHCR1, CCNA1, CCNE1, CCNF, CCNG1, CCNI2, CCNQ, CD160, CD2BP2, CD320, CDAN1, CDC123, CDC23, CDIPT, CDKL3, CDNF, CENPO, CFAP119, CFAP68, CFAP97, CFDP1, CHFR, CHKB, CHLSN, CHMP6, CHTOP, CIAO1, CIAO3, CLASRP, CLCN6, CLOCK, CLUL1, CNEP1R1, CNOT8, CNPPD1, COA8, COLGALT1, CPSF4, CRAT, CREBZF, CSKMT, CSRNP2, CTC1, CTIF, CTNS, CTSF, CYP20A1, CZIB, DARS2, DCDC2C, DCPS, DCTN5, DDX49, DFFA, DFFB, DGKQ, DHDH, DHODH, DHRS11, DMAC2, DMKN, DNAAF1, DNAJA3, DNAJB2, DNAJB7, DNAJC17, DNASE2, DNTTIP2, DPAGT1, DPF2, DPH1, DPH3, DPYSL4, DQX1, DRC4, DRG2, DUSP12, DUSP19, DVL2, DYNLT2, EARS2, EBF4, EEF1AKMT2, EEF1AKMT3, EFCAB12, EFNA1, EHMT2, ELK4, ELP6, ENDOV, ENTR1, ERAP1, ERCC1, ERG28, ERLIN2, ERMARD, EXD1, EXOSC1, EXOSC5, EXOSC8, EXTL1, F7, FAM180A, FAM185A, FAM219B, FAM8A1, FARSA, FBF1, FBXL16, FBXO41, FBXW9, FCF1, FITM2, FLT3LG, FN3K, FN3KRP, FOSL1, FOXJ2, FOXR1, FOXRED1, FSD1, GALNS, GAS6, GCDH, GCKR, GCN1, GFRA3, GFUS, GGA1, GID4, GLYCTK, GMIP, GNPTG, GON4L, GON7, GPR108, GPS2, GSDME, GSTK1, GTF2F1, GTF2H3, GTF2H4, GTF3C4, GTF3C5, GUSB, GZMB, HAO1, HAUS2, HAUS5, HDAC10, HDHD5, HEMK2, HEXD, HINFP, HIP1R, HLCS, HMGCL, HMGXB4, HOMEZ, HOOK2, HRG, HSCB, HSD11B1L, HSPBP1, IBA57, IDO1, IFT122, IGSF23, IKBKB, ILF2, ILF3, ILK, INAVA, ING4, ING5, INTS9, IP6K2, IPO9, IQCE, ITGB3BP, ITPA, IVD, JPH4, KAT5, KCNN4, KCTD10, KIAA1191, KIF1C, KIF3B, KLC4, KLHDC2, KLHL11, KNG1, KRTCAP3, L3MBTL1, LARP7, LCTL, LEPROT, LETMD1, LINS1, LMBR1L, LRRC43, LSM11, LSM14B, LSM2, LSM8, LTAP1, LYAR, LYRM2, LYSMD1, LZTR1, MAGOH, MALSU1, MAN1B1, MANF, MAP2K7, MAX, MCM9, MCOLN1, MDC1, MED20, MED9, MEI1, MEI4, METTL17, MEX3D, MIB2, MIF4GD, MKNK1, MKRN2, MLLT6, MLYCD, MMAB, MMACHC, MMP13, MOBP, MON1A, MORN1, MPHOSPH8, MROH6, MRPL16, MRPL45, MRPL49, MRPS11, MRPS15, MRPS18B, MRPS31, MRTO4, MTDH, MTHFR, MTNAP1, MXD3, MYDGF, MYL6B, NAA20, NAA60, NAALADL2, NADK, NAE1, NCAPH2, NCKIPSD, NDFIP1, NDUFAF6, NECAP1, NECTIN4, NEIL2, NELFCD, NFRKB, NIF3L1, NIP7, NKAP, NKAPD1, NKAPL, NMRAL1, NOB1, NOC2L, NOM1, NOP2, NOP53, NPHP4, NSMCE4A, NTPCR, NUCB1, NUDT13, NUDT5, NUP43, NXPE2, ODAD3, OPN1SW, OSGEP, OSTM1, OTUD7B, OTULIN, P2RX2, P2RY11, P3H4, P4HA2, PARP16, PDHB, PDIA3, PDK2, PEX10, PEX11B, PEX26, PEX6, PGAP3, PGAP6, PGS1, PHKG2, PHYKPL, PIK3CG, PIM2, PINLYP, PKD1, PLA2G15, PLCG1, PLD2, PLD3, PLEKHA4, PLEKHB2, PLEKHM1, PLOD3, PLPBP, PMM1, PMPCA, PNLDC1, POGLUT3, POLDIP2, POLDIP3, POLR2H, POLR2M, POLR3D, POLR3H, POLR3K, POMT1, PPIB, PPIL2, PPP1CA, PPP1R11, PPP1R3E, PPP2R5B, PPT2, PRDX3, PRELID3A, PRKCSH, PRMT2, PRMT9, PRPSAP1, PRR3, PSMA5, PSMC2, PSMC3IP, PSMG3, PTPMT1, PTPN18, PTPN23, PTPRH, PTS, PVR, QNG1, QTRT1, RAB11A, RAB30, RAB36, RABEP2, RABEPK, RAD23A, RAD54L, RAD9A, RANBP3, RASSF1, RAVER1, RBCK1, RBM34, RBM48, RCN3, RDH11, RELT, REXO4, RFESD, RFK, RHNO1, RHOBTB2, RINL, RIOK1, RIPK1, RITA1, RMND5B, RNF166, RNF212, RNF4, RNF41, RNFT1, RP9, RPAP1, RPF2, RPS15A, RPS19, RPS19BP1, RPS27A, RPS6KL1, RPS7, RPUSD3, RRP7A, RS1, RSAD1, RSBN1L, RUSF1, RWDD4, SAMD14, SAPCD2, SAR1B, SAXO5, SCCPDH, SCLY, SELENON, SELENOO, SEMA3B, SERHL2, SFXN4, SH2D3C, SHC1, SHFL, SIGMAR1, SIRT3, SIRT7, SLC13A4, SLC25A19, SLC26A6, SLC31A2, SLC35F6, SLC39A13, SLC46A1, SLC6A7, SLC7A6OS, SMG5, SNRNP25, SNX22, SPAG4, SPATA24, SPCS3, SPINDOC, SPOUT1, SPRED3, SPRTN, SRD5A1, SRD5A3, SRM, SRSF5, SSH1, SSH3, STAR, STAT2, STIL, STK40, STRADB, STX10, STX1A, SUGCT, SUGP1, SURF4, SURF6, SYT3, SYTL3, TACO1, TAF6L, TAF8, TARS2, TBC1D2, TCF19, TCFL5, TCTA, TCTN1, TDG, TEDC2, TELO2, TERB2, TFAP4, TFE3, TFPT, TGFBRAP1, THAP9, THEM4, THSD8, TIMM22, TIMM44, TLE5, TLN1, TMED2, TMED4, TMEM101, TMEM128, TMEM138, TMEM14A, TMEM167B, TMEM183A, TMEM223, TMEM231, TMEM234, TMEM248, TMEM53, TMEM69, TMEM80, TMEM97, TMUB2, TOR3A, TP53I3, TRAPPC6B, TRIM11, TRIM14, TRIM17, TRIM35, TRIR, TRMT1, TRPV4, TSPAN10, TSPYL5, TSR1, TTI2, TUBAL3, TXLNA, TXNL4B, TXNRD2, TYW5, U2AF2, UBA3, UBA5, UBE2L6, UBE2O, UBLCP1, UBXN11, UBXN8, UCKL1, UFSP2, UGT3A1, UNC93B1, UPB1, UPF3A, UPF3B, USE1, USP20, VAT1, VIPAS39, VKORC1, VMA12, VPS29, VPS72, VPS9D1, WARS1, WDFY1, WDR12, WDR31, WDR46, WDR5, WDR62, WDR73, WNT3A, WNT5B, WTIP, XRCC2, XYLB, YBX1, YIPF1, ZBTB48, ZDHHC24, ZDHHC3, ZDHHC8, ZFYVE19, ZKSCAN1, ZMAT5, ZMYND15, ZNF101, ZNF133, ZNF182, ZNF2, ZNF205, ZNF221, ZNF224, ZNF234, ZNF263, ZNF287, ZNF300, ZNF335, ZNF354B, ZNF418, ZNF425, ZNF441, ZNF460, ZNF461, ZNF473, ZNF510, ZNF512B, ZNF529, ZNF563, ZNF564, ZNF569, ZNF570, ZNF584, ZNF620, ZNF652, ZNF671, ZNF681, ZNF75A, ZNF76, ZNF764, ZNF766, ZNF783, ZNF786, ZNF790, ZNF8, ZNF805, ZSCAN18, ZSWIM7, ZSWIM8, ZUP1
